Paper: PMC11212553
Gene lists read by software from the paper's tables and supplementary files (Rummagene). Names were converted to human gene symbols, whatever the organism studied; row order is not kept.

Column: WJSC-16-656.nxml-Table_2-Rank; WJSC-16-656.nxml-Table_2-NormFinder; WJSC-16-656.nxml-Table_3-Rank; WJSC-16-656.nxml-Table_3-NormFinder; WJSC-16-656.nxml-Table_4-Rank; and 3 more
Genes (7): RPLP0, SDHA, ALAS1, ACTB, TUB, B2M, GAPDH

Column: WJSC-16-656.nxml-Table_2-BestKeeper; WJSC-16-656.nxml-Table_4-BestKeeper; WJSC-16-656.nxml-Table_5-BestKeeper
Genes (7): ACTB, B2M, TUB, ALAS1, GAPDH, TBP, SDHA

Column: WJSC-16-656.nxml-Table_2-Unnamed_7; WJSC-16-656.nxml-Table_3-Unnamed_7; WJSC-16-656.nxml-Table_4-Unnamed_7; WJSC-16-656.nxml-Table_5-Unnamed_7; WJSC-16-656.nxml-Table_6-Unnamed_7
Genes (7): B2M, TBP, SDHA, RPLP0, ACTB, TUB, GAPDH

Column: WJSC-16-656.nxml-Table_3-BestKeeper; WJSC-16-656.nxml-Table_5-Rank; WJSC-16-656.nxml-Table_5-NormFinder; WJSC-16-656.nxml-Table_6-BestKeeper
Genes (8): ALAS1, TUB, ACTB, RPLP0, GAPDH, SDHA, B2M, TBP
